Source: Rummagene, which extracts columns of genes from supplementary tables. Genes are given as human symbols even where the study used another organism, and not in the table's order.

Genes (5): BAX, CDKN1A, DDB2, GADD45A, MDM2
Column: FEB4-11-1799.nxml--Gene
Caption: Thus, the observation value of the mRNA fold change at 24 h [**1**]  Theoretical and experimental fold changeCDKN1AGADD45AMDM2BAXDDB2

Paper: PMC8167869
